Paper: PMC7431824
Gene lists read by software from the paper's tables and supplementary files (Rummagene). Names were converted to human gene symbols, whatever the organism studied; row order is not kept.

Column: ACEL-19-e13178-s001.docx-2-Gene
Caption: were selected as controls. Demographic data for all male participants are presented in Table **S1**  Supplementary Material  Click here for additional data file
Genes (38): PITPNM1 AGRN WFDC1 SECTM1 NCOR2 KCNA7 LONP1 NSMF LDLRAD4 DRD4 FOXK1 MPPED1 PAX2 ARC BEGAIN PALM ZFPM1 KDM2B BCL11A ODAD1 GET4 KCNQ1 NADK ELANE DLGAP2 CHLSN PTPRN2 PURA USP36 CACNA1H THBS3 SOHLH1 GRIN1 PGGHG UNKL HOXA10 DAPK3 KCNF1

Column: ACEL-19-e13178-s001.docx-6-Imprinted_Gene
Caption: were selected as controls. Demographic data for all male participants are presented in Table **S1**  Supplementary Material  Click here for additional data file
Genes (43): OSBPL5 NAA60 DLK1 GABRG3 SNRPN PEX10 B4GALNT4 SLC4A2 CMKLR2 NTM PTPN14 ZNF229 WT1 SOX8 DNMT1 DLGAP2 HOXA3 COPS9 VENTX ALDH1L1 PRIM2 PRDM16 NLRP2 IGF2R ANO1 ZFAT KCNQ1 ADTRP FBRSL1 GNAS NAP1L4 OBSCN DVL1 TP73 RTL1 LILRB4 PLPP2 MAGI2 LRP1 EGFL7 HM13 DDC RAB1B

Column: ACEL-19-e13178-s001.docx-8-Gene
Caption: were selected as controls. Demographic data for all male participants are presented in Table **S1**  Supplementary Material  Click here for additional data file
Genes (11): ZNF804A DRD4 SHANK3 MBP TCF3 CNTNAP2 KCNQ1 PRKCZ GRIN1 COMT TRPM2
